Source: Rummagene, which extracts columns of genes from supplementary tables. Genes are given as human symbols even where the study used another organism, and not in the table's order.

Genes (1670): AADAT AAGAB AAK1 AASS ABCA12 ABCB11 ABCD2 ABI1 ABI3BP ABL1 ABLIM1 ABTB3 ACADM ACKR3 ACOT12 ACP3 ACSF2 ACSM5 ACSS3 ACTRT2 ACYP2 ADAM19 ADAM7 ADAMTS10 ADAMTS12 ADAMTS18 ADAMTS2 ADAMTS20 ADAMTS5 ADAMTSL1 ADAMTSL3 ADCY5 ADCY8 ADGRA3 ADGRG6 ADH7 ADK ADNP ADORA2B ADPGK ADRA1A ADRB2 AEBP2 AFF3 AFF4 AFTPH AGAP1 AGBL1 AGBL4 AGPS AGTPBP1 AHCYL2 AHI1 AIFM2 AIRE AJAP1 AK5 AKAP10 AKAP12 AKAP13 AKAP6 AKR1B10 ALAS1 ALDH1A1 ALG8 ALKBH2 ALMS1 ALPK1 AMPH ANAPC10 ANGPT1 ANK1 ANKFN1 ANKHD1-EIF4EBP3 ANKRD30A ANKRD30B ANKRD33B ANKRD7 ANKS1B ANKS3 ANO2 ANO3 ANO4 ANO5 ANO6 ANXA1 ANXA13 ANXA4 ANXA5 AOAH AP3B1 AP4S1 APBA1 APBB2 APCDD1L APIP APP APTX ARAP2 ARB2A ARFGEF2 ARFIP1 ARHGAP10 ARHGAP18 ARHGAP25 ARHGAP26 ARHGAP28 ARHGEF10L ARID1B ARMC3 ARNT ASB16 ASCL2 ASTN1 ASTN2 ATE1 ATF7IP2 ATG2B ATOSA ATP10B ATP6V0A2 ATP6V0E1 ATP6V1C1 ATP8A2 ATR AUH AVL9 B4GALNT3 B4GALT5 BABAM2 BACH2 BANP BAZ1A BBS9 BBX BCAS1 BCAT1 BCDIN3D BCKDHB BCL11A BCLAF1 BIRC3 BLMH BLTP3B BMAL1 BMP10 BMP2 BOC BRD8 BRI3BP BRINP1 BRSK1 BST1 BTAF1 BTD BTG3 C10orf90 C11orf58 C12orf75 C16orf95 C17orf113 C19orf12 C1S C2CD3 C4orf51 C9 C9orf152 CA12 CABCOCO1 CACNA1E CACNA2D3 CACNA2D4 CACNB2 CADM1 CADM2 CADPS CADPS2 CALCB CALN1 CAMK2G CAMKMT CAMTA1 CAND1 CAND2 CANX CAPN14 CAPN2 CAPN9 CAPZA2 CARD10 CARD11 CARD18 CARS2 CASK CASR CAST CBLN2 CBLN4 CC2D2A CC2D2B CCDC149 CCDC170 CCDC178 CCDC186 CCDC195 CCDC30 CCDC59 CCDC66 CCN6 CCNA1 CCND1 CCNY CCR9 CCSER1 CCSER2 CD59 CD83 CD86 CDC42BPA CDCA7L CDH13 CDH19 CDH20 CDH22 CDK14 CELA2A CELF2 CEMIP CES4A CFAP299 CFAP54 CFH CFL2 CFTR CGNL1 CHAT CHCT1 CHD1L CHD6 CHD7 CHN1 CHRNA1 CHRNB3 CHRNE CHST3 CHST8 CILK1 CIMIP6 CLASP1 CLASP2 CLCN6 CLDN5 CLEC12A CLEC4C CLIC6 CLIP4 CLMN CLU CLVS1 CLXN CMKLR1 CMTM2 CMTM7 CNBD1 CNEP1R1 CNGA1 CNGB3 CNKSR3 CNOT11 CNOT7 CNST CNTN1 CNTN4 CNTN5 CNTN6 CNTNAP2 CNTNAP5 COBLL1 COG5 COL14A1 COL15A1 COL17A1 COL24A1 COL25A1 COL4A4 COL6A1 COL6A3 COL6A5 COLEC12 COPRS CORIN CORO1C CORO2B COX10 CPAMD8 CPAP CPM CPNE4 CPPED1 CRACR2A CRISP2 CRISPLD2 CRMP1 CRPPA CRYBG1 CRYL1 CSF2RB CSMD1 CSMD2 CSMD3 CSNK2A1 CTAGE1 CTHRC1 CTIF CTNNA2 CTNND2 CUBN CUL5 CUX2 CWC22 CWC27 CXADR CXCL1 CXCR4 CYBRD1 CYCS CYP39A1 CYP3A43 CYP3A7 CYP4B1 CYP7B1 CYSLTR2 CYTH1 CYYR1 DAAM1 DAB1 DAB2IP DAPK1 DAZL DCAF1 DCAF10 DCC DCHS2 DCLK1 DCLK2 DCT DDX59 DECR1 DEFB112 DENND1A DENND5B DEPDC4 DET1 DEUP1 DGKB DGKH DHRS3 DHX15 DHX57 DIAPH3 DIP2C DIPK2A DISP1 DLEC1 DLEU7 DLG1 DLG2 DMC1 DNAAF4 DNAH10 DNAH6 DNAH9 DNAI4 DNAJB1 DNAJC12 DNAJC15 DNAJC5B DNER DNM3 DOCK1 DOCK10 DOCK2 DOCK4 DOCK9 DPPA2 DPYSL2 DST DSTYK DTNA DTNB DTWD1 DTX4 DUSP10 DYNAP DYNC2H1 DYRK1A DYTN DZIP1 DZIP3 EARS2 EBF1 EDIL3 EEF2K EEIG2 EEPD1 EFCAB10 EFCAB12 EFCAB8 EFCC1 EFHD1 EGLN3 EIF2AK4 EIF3K EIF4A2 EIF4E EIF4E3 EIF4EBP2 EIF4G3 ELAPOR2 ELAVL4 ELF2 ELOVL5 EMCN EML5 ENOPH1 ENOX1 ENPP1 ENPP6 ENPP7 ENTHD1 EPB41L3 EPB41L4A EPB41L4B EPGN EPHA2 EPHB1 ERBB4 ERC1 ERC2 ERCC5 ERCC6 ERCC6L2 ERG28 ERI1 ERRFI1 ESCO2 ESR1 ESRRG ESX1 ETFDH ETV7 EVC2 EXOC1 EXOC2 EYA1 EYA4 F13A1 FAF1 FAHD1 FAHD2A FAM110B FAM117B FAM124A FAM135B FAM171A1 FAM181B FAM184A FAM184B FAM186B FAM20A FAM216B FAM217A FAM220A FAM227B FAM234A FAM81A FARP1 FARS2 FAT1 FAT3 FBH1 FBLN2 FBN1 FBXL2 FBXL7 FBXO48 FCF1 FER1L6 FERMT1 FGD4 FGD6 FGF10 FGF12 FGF14 FGF3 FHAD1 FHIP1A FHIT FHOD3 FILIP1L FIRRM FMNL2 FMO4 FNDC3A FNDC3B FOCAD FOXI3 FOXK1 FOXN3 FOXO3 FOXP2 FRAT1 FREM3 FRMD4A FRMD4B FRMD6 FURIN FUS FYN FZD2 FZD5 FZD8 GABBR2 GABRA6 GABRB2 GABRB3 GABRP GADL1 GALNT10 GALNT15 GALNT17 GALNT8 GALNTL6 GAN GAP43 GASK1A GATB GBE1 GBX2 GCFC2 GCLC GCNT1 GDA GFPT2 GHR GHRHR GINS3 GJA1 GJA10 GJB6 GJD2 GK5 GKN1 GLI3 GLRA3 GLYAT GMDS GMNC GNAI1 GNAQ GNB1 GNPDA2 GOT1L1 GPC5 GPC6 GPLD1 GPR158 GPR39 GRB10 GRB2 GREB1 GRHL1 GRIA1 GRID1 GRID2 GRIK1 GRIN2B GRIP1 GRK3 GRK4 GRM1 GRM5 GRPR GRXCR1 GSAP GSK3B GSN GTF2E2 GTF2IRD1 GUCY1A2 HACD2 HACE1 HADHB HAGH HAPLN1 HAS2 HDAC9 HDLBP HEATR5A HECW1 HECW2 HELZ HERC3 HERPUD2 HESX1 HFM1 HHAT HIBADH HIBCH HIVEP1 HIVEP2 HIVEP3 HMCN1 HMGA2 HMGB2 HMGN3 HMX3 HNF4G HNMT HNRNPM HNRNPU HOMER2 HOPX HP1BP3 HPCAL1 HPS3 HPSE2 HS2ST1 HS3ST4 HS6ST3 HSD17B4 HSPA12A HSPB8 HSPD1 HTR1A HTR4 HUNK HYDIN ICE1 ICMT IFIT3 IFT172 IFT43 IFT52 IFT57 IFT88 IGF2BP1 IGF2BP2 IGFBP7 IGSF11 IL12RB2 IL15 IL17RB IL1RAPL1 IMMP2L IMPG1 INSM2 INTS12 IQCH IQCJ-SCHIP1 IQGAP2 ITFG1 ITGBL1 ITSN2 IZUMO3 JAKMIP1 JAKMIP2 JAM2 JMJD1C KANK4 KANSL2 KATNAL1 KATNIP KAZN KBTBD12 KBTBD2 KCNA10 KCNG1 KCNH7 KCNIP1 KCNIP4 KCNJ11 KCNJ15 KCNJ6 KCNK10 KCNK2 KCNMA1 KCNN2 KCNQ1 KCNT2 KCNV2 KCTD8 KDM3A KDM8 KHDRBS2 KIAA1217 KIF13A KIF13B KIF15 KIF16B KIF1B KIF2A KIRREL1 KIT KLF5 KLHL4 KLLN KMT2C KPNA7 KRABD5 KRT79 KRT86 KRTAP19-1 KRTAP4-3 KSR2 KTN1 KY LAMB1 LATS2 LBH LCLAT1 LCP2 LDB2 LDLRAD4 LEF1 LEKR1 LEPR LGI2 LGSN LHCGR LHFPL2 LHFPL3 LHFPL6 LIMCH1 LIMS1 LIN9 LINC01897 LINGO2 LIPH LMBRD1 LMO7 LMTK2 LMX1A LNX1 LNX2 LONP2 LONRF2 LOXL4 LPA LPGAT1 LPP LRBA LRFN2 LRGUK LRMDA LRP1B LRRC20 LRRC39 LRRC53 LRRC72 LRRC74A LRRCC1 LRRFIP1 LRRTM3 LSM1 LTA4H LTBP1 LTN1 LXN LYPD3 LYZL1 MACC1 MACROD2 MAFB MAGI2 MAJIN MAL2 MAML3 MAN1C1 MANSC1 MANSC4 MAP3K10 MAP3K13 MAP3K19 MAP3K3 MAP3K7CL MAP4K4 MAPK1 MAPK9 MAPRE2 MARCHF1 MARCHF3 MARCO MARK1 MARK3 MAST4 MAT1A MATCAP2 MBD5 MBNL2 MBOAT2 MCF2L2 MCM10 MCM9 MCMBP MCOLN2 MDFIC2 MDGA2 ME3 MED13 MED13L MED17 MED23 MED30 MEF2A MEGF9 MET METTL15 METTL8 MGA MGAT1 MGAT4C MIA2 MIER3 MINAR1 MITF MKRN2 MLPH MMP2 MOCS3 MOGAT1 MORC1 MROH8 MRPL2 MRPL55 MRTFB MSANTD1 MSI2 MT-ND4 MTMR7 MTOR MTRR MTUS2 MYB MYBPC1 MYCBP2 MYH10 MYH14 MYH7B MYLK MYLK3 MYLK4 MYO10 MYO16 MYO1B MYO1H MYO3B MYO5B MYT1L NAA11 NAA15 NAALADL2 NAB1 NADK2 NADSYN1 NALCN NANP NBAS NBEA NCAM1 NCKAP1 NCKAP5 NCOA3 NCS1 NDC1 NDST3 NDUFA12 NDUFAF6 NDUFS4 NDUFS6 NDUFV3 NEB NEBL NEDD4 NEGR1 NEK11 NELL1 NELL2 NEO1 NETO1 NF1 NF2 NFATC3 NFE2L3 NFIA NHLRC2 NIFK NIPAL3 NIT2 NKAIN2 NKAIN3 NKX2-3 NLGN1 NLK NME9 NMT1 NOC3L NODAL NOL4 NOS1AP NOVA1 NOX5 NPAS2 NPAS3 NPAT NPEPL1 NPEPPS NPFFR1 NPHP4 NPLOC4 NR3C2 NRCAM NRG1 NRG3 NRIP1 NRN1 NRXN1 NRXN3 NSA2 NSD3 NTM NTN4 NTNG1 NTRK3 NUB1 NUBPL NUCLEOLIN NUDCD1 NUFIP1 NUMA1 NUMB NUP188 NUP88 NWD2 NXN NXPE4 NXPH1 NXPH2 OCA2 OLFM3 OLFM4 OLIG3 OPCML OPN5 OR2L2 OR51B5 OR52M1 OR6J1 ORC5 OSBP2 OSBPL10 OSBPL1A OSBPL9 OSR1 OSTM1 OTOR PACRG PACS1 PAFAH1B1 PAK5 PALLD PANK1 PAPPA PARD3 PARD3B PARM1 PARVA PARVG PATJ PATL1 PAXIP1 PBX1 PCCA PCDH7 PCDH8 PCED1B PCGF5 PCSK2 PCSK5 PCSK6 PCTP PDE11A PDE12 PDE1C PDE4B PDE4D PDE5A PDE6C PDE7B PDE8A PDGFC PDLIM3 PDLIM5 PDS5A PDZD9 PDZRN3 PDZRN4 PELI2 PEPD PERP PEX5L PEX7 PFKP PGBD5 PGCKA1 PGM1 PHACTR1 PHACTR3 PHC2 PHF14 PHF2 PHF20L1 PHF21A PI3 PI4KA PIBF1 PID1 PIEZO2 PIGN PIGU PIGV PIK3AP1 PIK3C3 PIK3CB PIK3R1 PIP5K1B PISD PKD1L1 PKP4 PLAAT1 PLCB1 PLCB4 PLCE1 PLCH1 PLCL2 PLD1 PLD5 PLEKHA5 PLEKHA7 PLEKHF1 PLEKHG1 PLOD2 PLPP3 PLSCR4 PLXDC2 PMAIP1 PNLIPRP1 PNPLA7 POC5 POFUT2 POLR2H POR POU2AF1 POU2AF2 POU2F1 POU3F2 POU5F1B PPA2 PPARA PPARGC1A PPFIBP1 PPM1H PPM1K PPP1R12A PPP1R13B PPP1R3A PPP2R2A PPP3CA PRDM10 PRDM11 PRDM16 PRDM8 PRELID2 PRELID3B PREX1 PRICKLE2 PRKACB PRKCA PRKCQ PRKG1 PRKN PRLR PROM1 PRPF40A PRRT1B PRRX2 PRTG PRUNE1 PRXL2C PSAP PSD3 PSMD12 PSMD13 PTCD2 PTCHD4 PTER PTGER3 PTGR1 PTH2R PTPN2 PTPN4 PTPRA PTPRD PTPRJ PTPRM PTPRR PTPRS PTPRT PTPRZ1 PTTG1IP PXDN PXDNL QDPR QSOX1 RAB20 RAB27A RAB27B RAB32 RAB33B RAB3C RAB6B RABGAP1L RAD51AP1 RAD51B RALGAPA2 RALYL RAMP3 RANBP17 RAPGEF2 RAPGEF6 RAPH1 RARB RASEF RASGEF1A RASGEF1B RBBP8 RBFOX1 RBKS RBM47 RBP5 RBPJ RCAN1 RCAN2 RCBTB1 REEP5 RELL1 RELN RFC3 RFLNA RFT1 RGL1 RGMB RGPD3 RGS17 RGS9 RGS9BP RHOB RHOBTB1 RHOT1 RHOU RICTOR RIDA RILPL1 RIMS2 RIPOR3 RIT1 RNASEH2B RNASEL RND1 RND3 RNF121 RNF13 RNF144A RNMT ROBO1 ROBO2 ROPN1 RORA RPF2 RPL28 RPL39L RPRD2 RPS29 RPS6KA2 RRM2 RSF1 RSPH3 RSPRY1 RSU1 RTCA RTF2 RTN4RL1 RUFY1 RUNX1 RUNX2 RXRG RYR2 RYR3 S1PR3 SALL4 SAMD12 SAMD3 SAMD8 SAMD9 SAMHD1 SAV1 SBNO1 SBSPON SC5D SCAPER SCARB2 SCFD2 SCG2 SCHIP1 SCN11A SCN1A SCUBE2 SCYL3 SDC2 SDK1 SDR42E1 SEC11A SEC24A SEC24D SELENOK SEM1 SEMA3D SEMA5A SENP6 SENP7 SERAC1 SERGEF SERTAD4 SEZ6L SFMBT1 SFRP2 SFRP4 SFXN5 SGCD SGCG SGCZ SGIP1 SGPL1 SH2B3 SH3BP5L SH3GL2 SH3GL3 SH3PXD2A SH3RF1 SH3TC2 SHC3 SHISA9 SHLD1 SHROOM3 SIAH3 SIK2 SIK3 SIPA1L1 SIPA1L2 SLA SLAIN2 SLAMF1 SLC10A2 SLC10A7 SLC12A5 SLC13A1 SLC13A3 SLC14A2 SLC15A4 SLC16A7 SLC17A4 SLC17A5 SLC17A8 SLC20A2 SLC22A10 SLC22A23 SLC24A2 SLC25A26 SLC25A36 SLC26A3 SLC26A4 SLC28A3 SLC30A1 SLC30A10 SLC30A8 SLC30A9 SLC35A1 SLC35F1 SLC35F3 SLC35F4 SLC35F5 SLC37A1 SLC38A2 SLC38A8 SLC39A11 SLC39A6 SLC44A1 SLC44A5 SLC4A4 SLC4A7 SLC5A1 SLC60A1 SLC7A1 SLC7A2 SLC9A1 SLC9A4 SLC9A8 SLC9B2 SLCO1A2 SLCO1B3-SLCO1B7 SLCO2A1 SLFN12L SLIT3 SLMAP SLPI SMAD1 SMAD2 SMIM17 SMOC1 SNCA SND1 SNRNP40 SNTB2 SNTG1 SNTG2 SNX10 SNX19 SNX29 SORBS2 SOX5 SOX6 SP100 SPAG9 SPATA13 SPATA31A6 SPATA7 SPCS2 SPCS3 SPEF2 SPHKAP SPIRE1 SPMIP2 SPOCK1 SPON1 SPPL3 SPTAN1 SPTB SPTLC1 SPTLC2 SPTLC3 SQOR SRGAP1 SRP9 SRPK2 SRRM1 SSH2 SSR1 SSR3 SST ST3GAL5 ST6GAL2 ST6GALNAC3 ST6GALNAC5 ST8SIA1 ST8SIA4 STARD13 STAT5B STATH STAU1 STK32B STK33 STMN2 STN1 STPG2 STRN3 STS STX11 STX2 STX8 STXBP1 STXBP5L STXBP6 SUCLG1 SULF1 SUMF1 SV2C SVIL SVOPL SWAP70 SYBU SYN2 SYN3 SYNDIG1 SYNE1 SYNE2 SYNPO2 SYNPR SYT16 SYT17 SYT3 SYTL2 SYTL3 TAB2 TACR1 TAF1B TAF3 TAFA4 TANC1 TANC2 TARBP1 TAS1R2 TAS2R7 TASOR TASP1 TBC1D19 TBC1D22A TBC1D2B TBC1D5 TBC1D9 TBCA TBCK TBX4 TCF12 TCF20 TCFL5 TCHH TCP10L TDRD12 TDRD3 TDRP TEAD3 TEC TENM1 TENM3 TENM4 TENT4A TENT5A TERF1 TEX10 TEX36 TGFA TGFBR1 TGFBR3 TGFBRAP1 TGM4 THOC7 THRB THSD4 THSD7A THSD7B TIAM1 TIAM2 TICRR TIMM17A TINAG TJP2 TLK1 TLL1 TM2D3 TM9SF2 TM9SF4 TMC5 TMCC1 TMCO4 TMED10 TMEM117 TMEM131 TMEM132C TMEM132D TMEM150C TMEM178B TMEM182 TMEM225B TMEM229B TMEM233 TMEM26 TMEM260 TMEM35A TMEM37 TMEM38A TMEM63A TMEM89 TMPRSS3 TMPRSS7 TMPRSS9 TMTC1 TNFRSF11A TNFRSF21 TNFSF15 TNNI3K TNR TNRC6B TOGARAM1 TOM1L1 TOP3A TOP6BL TOX TOX2 TPD52L2 TPPP TPRG1 TPST2 TRABD2A TRAK1 TRAM2 TRAPPC9 TRIM14 TRIM24 TRIM37 TRIM68 TRIM71 TRIO TRMT61B TRMT9B TRPA1 TRPC1 TRPC5 TRPC6 TRPC7 TRPM3 TRPM6 TRPM8 TRPS1 TRPV4 TRRAP TSC22D2 TSGA10 TSHZ2 TSHZ3 TSPAN5 TSPYL5 TTC23 TTC27 TTC28 TTC29 TTC39A TTC39C TTC7B TTC9 TTR TUB TUBA1C TUSC1 TUSC3 TXN TXNDC12 TXNDC15 TXNDC2 TXNL1 TYW1 UBAC2 UBE2D1 UBE2D2 UBE2E2 UBE2E3 UBE2G1 UBE2O UBR2 UBXN4 UGCG UHMK1 UNC5D UPK2 UQCR10 URB1 USH2A USP15 USP28 USP48 UST UTP20 UTP4 UVRAG VAV3 VEGFC VIPR2 VPS26A VPS41 VPS50 VPS72 VRK1 VSTM2L VSTM4 VTA1 VWA2 VWA3A VWA3B VWA8 WBP2NL WDFY1 WDPCP WDR17 WDR86 WFDC1 WFDC8 WWOX WWP1 WWP2 XCR1 XKR4 XKR6 XPO5 XPR1 XRCC4 YAF2 YTHDF1 ZBBX ZBTB1 ZBTB10 ZBTB20 ZBTB34 ZBTB41 ZBTB8A ZC3H12C ZC3H15 ZC3H7A ZC3H8 ZDHHC11 ZDHHC2 ZEB2 ZFAND6 ZFAT ZFHX3 ZFP62 ZFPM2 ZFYVE28 ZFYVE9 ZGRF1 ZMAT3 ZMAT4 ZMYM4 ZNF14 ZNF185 ZNF208 ZNF236 ZNF284 ZNF384 ZNF385B ZNF407 ZNF471 ZNF516 ZNF519 ZNF521 ZNF559-ZNF177 ZNF578 ZNF579 ZNF589 ZNF609 ZNF618 ZNF648 ZNF675 ZNF680 ZNF704 ZNF710 ZNF717 ZNF782 ZNF804A ZNG1E ZSWIM6 ZYG11B
Column: 41598_2021_3983_MOESM2_ESM.xlsx-MFZ_Selected_Min3Reps_SpecificD-Unnamed_33
Caption: is shown in Table 5 and the resulting datasets are available as Supplementary Tables **S1**  Supplementary Table S1

Genes (1855): AADAT AAGAB AAK1 AAMDC AASS ABCA12 ABCB11 ABCD2 ABI1 ABI3BP ABL1 ABLIM1 ABLIM3 ABTB3 ACADM ACKR3 ACO1 ACOT12 ACP3 ACSF2 ACSL3 ACSM5 ACSS3 ACTRT3 ACVR2A ACYP2 ADAM19 ADAM28 ADAM7 ADAMTS10 ADAMTS12 ADAMTS15 ADAMTS18 ADAMTS2 ADAMTS20 ADAMTS3 ADAMTS5 ADAMTSL1 ADAMTSL3 ADCY5 ADCY8 ADGRA3 ADGRG6 ADH7 ADK ADNP ADORA2B ADPGK ADRA1A AEBP2 AFAP1L1 AFF3 AFF4 AFTPH AGAP1 AGBL1 AGBL4 AGPS AGTPBP1 AHCYL2 AHI1 AIFM2 AIRE AJAP1 AK5 AKAP10 AKAP12 AKAP13 AKAP6 AKR1B10 ALAS1 ALDH1A1 ALDH8A1 ALG8 ALKBH2 ALMS1 ALPK1 AMOTL2 AMPH ANGPT1 ANK1 ANKFN1 ANKHD1-EIF4EBP3 ANKRD27 ANKRD30A ANKRD30B ANKRD33B ANKRD7 ANKS1A ANKS1B ANKS3 ANO2 ANO3 ANO4 ANO5 ANO6 ANXA1 ANXA13 ANXA4 ANXA5 AOAH AOPEP AP3B1 AP4S1 APBA1 APBB2 APCDD1L APIP APP APTX ARAP2 ARB2A ARFGEF2 ARFIP1 ARG1 ARHGAP10 ARHGAP18 ARHGAP20 ARHGAP25 ARHGAP26 ARHGAP28 ARHGEF10L ARID1B ARMC3 ARNT ASB16 ASB3 ASCL2 ASTN1 ASTN2 ATE1 ATF7IP2 ATG2B ATOSA ATP10B ATP6V0E1 ATP6V1C1 ATP6V1G1 ATP6V1H ATP8A1 ATP8A2 ATP8B1 ATPSCKMT ATR ATXN10 AUH AUTS2 AVL9 AVPR1A AZIN1 B4GALNT3 B4GALT5 BABAM2 BACH2 BANP BAZ1A BBS9 BBX BCAS1 BCAT1 BCDIN3D BCKDHB BCL11A BCLAF1 BIRC3 BLMH BLOC1S6 BLTP3B BMAL1 BMP10 BMP2 BMP5 BOC BPNT2 BRD8 BRI3BP BRINP1 BRSK1 BST1 BTAF1 BTBD1 BTD BTG3 C10orf90 C12orf75 C16orf95 C19orf12 C2CD3 C4orf51 C8orf89 C9 C9orf152 CA12 CABCOCO1 CACNA1E CACNA2D3 CACNA2D4 CACNB2 CADM1 CADM2 CADPS CADPS2 CALCB CALN1 CAMK2G CAMKMT CAMTA1 CAND1 CAND2 CANX CAPN14 CAPN2 CAPN9 CAPZA2 CARD10 CARD11 CARD18 CARS2 CASK CASR CAST CBLN2 CBLN4 CBY1 CC2D2A CC2D2B CCDC112 CCDC149 CCDC170 CCDC178 CCDC186 CCDC195 CCDC30 CCDC59 CCDC66 CCK CCN6 CCNA1 CCND1 CCNY CCR2 CCSER1 CCSER2 CD276 CD300LD CD59 CD83 CD86 CDC42BPA CDCA7 CDCA7L CDH13 CDH19 CDH20 CDH22 CDK14 CDK6 CDS1 CDX4 CELA2A CELF2 CEMIP CEP112 CEP63 CES4A CFAP299 CFAP54 CFH CFL2 CGNL1 CHAT CHD1L CHD6 CHD7 CHMP7 CHN1 CHRNA1 CHRNB3 CHRNE CHST3 CHST8 CILK1 CIMIP6 CLASP1 CLASP2 CLCN6 CLDN12 CLDN5 CLEC12A CLEC4C CLIC6 CLIP4 CLMN CLRN3 CLSTN2 CLU CLVS1 CLXN CMKLR1 CMTM2 CMTM7 CMTM8 CNBD1 CNEP1R1 CNOT11 CNOT7 CNST CNTN1 CNTN4 CNTN5 CNTN6 CNTNAP2 CNTNAP5 COBLL1 COG5 COL14A1 COL15A1 COL17A1 COL24A1 COL25A1 COL4A4 COL6A1 COL6A3 COL6A5 COLEC12 COPRS CORIN CORO1C CORO2B COX10 CPAMD8 CPAP CPM CPNE3 CPNE4 CPPED1 CPQ CPXCR1 CRACR2A CRISP2 CRISPLD2 CRPPA CRYBG1 CRYL1 CSF2RB CSMD1 CSMD2 CSMD3 CSNK2A1 CTHRC1 CTIF CTNNA2 CTNNBL1 CTNND2 CTSO CUBN CUL5 CUX2 CWC22 CWC27 CWF19L2 CWH43 CXADR CXCL1 CXCR4 CYB5R4 CYBRD1 CYCS CYP39A1 CYP3A43 CYP3A7-CYP3A51P CYP4B1 CYP7B1 CYSLTR2 CYTH1 CYYR1 DAAM1 DAB1 DAB2IP DAPK1 DAZL DBX1 DCAF1 DCC DCHS2 DCLK1 DCLK2 DCT DDX59 DECR1 DEFB112 DENND1A DENND5B DEPDC4 DEUP1 DGKB DGKH DHRS3 DHRS7 DHX15 DHX57 DIAPH3 DIP2C DIPK2A DISP1 DLEC1 DLEU7 DLG1 DLG2 DLGAP1 DMAC1 DMC1 DMRT2 DNAAF4 DNAH10 DNAH6 DNAH9 DNAI4 DNAJB1 DNAJC12 DNAJC15 DNAJC5B DNER DNM3 DOCK1 DOCK10 DOCK2 DOCK4 DOCK9 DOK5 DPM1 DPP6 DPPA2 DPYSL2 DRAM1 DST DSTYK DTNA DTNB DTWD1 DTX4 DUSP10 DYNAP DYNC1LI2 DYNC2H1 DYRK1A DYTN DZIP1 DZIP3 EARS2 EBF1 EDIL3 EDNRB EEA1 EEF2K EEIG2 EEPD1 EFCAB10 EFCAB12 EFCAB8 EFCC1 EFHD1 EGLN3 EIF2AK4 EIF3K EIF4A2 EIF4E EIF4EBP2 EIF4G3 ELAPOR2 ELAVL4 ELF2 ELOVL5 EMCN EML5 ENG ENOPH1 ENOX1 ENPP1 ENPP6 ENPP7 ENTHD1 EPB41L3 EPB41L4A EPB41L4B EPGN EPHA2 EPHB1 ERBB4 ERC1 ERC2 ERCC5 ERCC6 ERCC6L2 ERI1 ERICH3 ERRFI1 ESCO2 ESR1 ESRRG ESX1 ETFDH ETV7 EVC EVC2 EXOC1 EXOC2 EYA1 EYA4 F13A1 FAF1 FAHD1 FAHD2A FAM110B FAM117B FAM124A FAM135B FAM171A1 FAM184A FAM184B FAM186B FAM20A FAM216B FAM217A FAM227B FAM234A FAM81A FAR1 FARP1 FARS2 FAT1 FAT3 FBH1 FBLN2 FBN1 FBXL2 FBXL7 FCF1 FER1L6 FERMT1 FEZF1 FGD4 FGD6 FGF10 FGF12 FGF14 FGF3 FHAD1 FHIP1A FHIT FHOD3 FILIP1L FIRRM FIS1 FKBP6 FMNL2 FMO4 FNDC3A FNDC3B FOCAD FOXI3 FOXK1 FOXN3 FOXO3 FOXP2 FREM3 FRMD4A FRMD4B FRMD6 FURIN FUS FYN FZD5 GABBR2 GABRA3 GABRA6 GABRB2 GABRB3 GABRP GADL1 GALNT10 GALNT15 GALNT17 GALNT8 GALNTL6 GAN GAP43 GATB GBE1 GBX2 GCLC GCNT1 GCSAM GDA GDF9 GFPT2 GGTLC1 GHR GHRHR GINS3 GJA1 GJA10 GJB6 GK5 GKN1 GLI3 GLRA3 GLYAT GMDS GMNC GNA14 GNAL GNAQ GNB1 GNPAT GNPDA2 GOT1L1 GP2 GPC5 GPC6 GPLD1 GPR158 GPR176 GPR39 GRB10 GRB2 GREB1 GRHL1 GRIA1 GRID1 GRID2 GRIK1 GRIN2B GRIP1 GRK3 GRK4 GRM1 GRM3 GRM5 GRPR GRXCR1 GSAP GSK3B GSN GTF2E2 GTF2IRD1 GUCY1A2 GUCY2F HACD2 HACE1 HADHB HAGH HAO1 HAPLN1 HAS2 HAVCR2 HDAC9 HDLBP HEATR5A HECW1 HECW2 HELZ HERPUD2 HESX1 HFM1 HHAT HHEX HIBADH HIBCH HIVEP1 HIVEP2 HIVEP3 HMCN1 HMGA2 HMGB2 HMGN3 HMX3 HNF4G HNMT HNRNPM HNRNPU HOMER2 HOPX HOXB3 HOXD1 HP1BP3 HPCAL1 HPSE2 HS2ST1 HS3ST4 HS6ST1 HS6ST3 HSD17B2 HSD17B4 HSDL2 HSPA12A HSPB8 HSPD1 HTR1E HTR2A HTR4 HUNK HYDIN ICE1 ICMT IFT172 IFT52 IFT57 IFT88 IGF2BP1 IGF2BP2 IGFBP7 IGSF11 IL12RB2 IL15 IL17RB IL1RAPL1 IMMP2L IMPG1 IMPG2 INTS12 IPMK IQCH IQCJ-SCHIP1 IQGAP2 IRS1 ITCH ITFG1 ITGBL1 ITPRID2 ITSN2 IZUMO3 JAKMIP1 JAKMIP2 JAM2 JMJD1C JPT2 KANK4 KANSL2 KAT6B KATNAL1 KATNIP KAZN KBTBD2 KCNAB1 KCNE4 KCNG1 KCNH7 KCNH8 KCNIP1 KCNIP4 KCNJ11 KCNJ15 KCNJ6 KCNK10 KCNK2 KCNMA1 KCNN2 KCNQ1 KCNT2 KCNV2 KCTD6 KCTD8 KDM3A KDM6A KDM8 KHDC1 KHDRBS2 KIAA1217 KIAA2012 KIF13A KIF13B KIF15 KIF16B KIF1B KIF2A KIRREL1 KIT KLF5 KLHL13 KLHL25 KLHL4 KLHL5 KMT2C KPNA7 KRABD5 KRT79 KRT86 KSR2 KTN1 KY LAMB1 LAP3 LARP1 LATS2 LBH LCLAT1 LCP2 LDB2 LDLRAD4 LEF1 LEKR1 LEPR LGI2 LGSN LHFPL2 LHFPL3 LHFPL6 LIMCH1 LIMS1 LIN9 LINC01897 LINGO2 LIPA LIPH LMBRD1 LMO7 LMTK2 LMX1A LNX2 LONP2 LONRF2 LOXL2 LOXL4 LPA LPCAT3 LPGAT1 LPP LRBA LRFN2 LRGUK LRMDA LRP1B LRRC20 LRRC39 LRRC4C LRRC72 LRRC74A LRRCC1 LRRFIP1 LRRTM3 LSM1 LTA4H LTBP1 LTN1 LXN LYN LYPD3 LYPD8 LYZL1 LZTFL1 MACC1 MACROD1 MACROD2 MAGI2 MAJIN MAL2 MAML3 MAN1C1 MANEA MANSC1 MANSC4 MAP3K10 MAP3K13 MAP3K19 MAP3K3 MAP3K7CL MAP4K4 MAPK1 MAPK9 MAPRE2 MARCHF1 MARCHF11 MARCHF3 MARCO MARK1 MARK3 MAST4 MAT1A MATCAP2 MBD5 MBNL2 MBOAT2 MC2R MCF2L2 MCM10 MCM9 MCMBP MCOLN2 MDFIC2 MDGA2 ME3 MED13 MED13L MED23 MED30 MEF2A MEGF9 MET METTL15 METTL8 MFHAS1 MGA MGAT1 MGAT4C MGLL MIA2 MIER3 MINAR1 MITF MKRN2 MLH1 MLLT3 MLPH MMP2 MOGAT1 MORC1 MROH8 MRPL15 MRPL17 MRPL19 MRPL55 MRPS31 MRTFB MSANTD1 MSI2 MTDH MTMR7 MTOR MTPAP MTRR MTUS2 MXRA5 MYB MYBPC1 MYCBP2 MYH10 MYH14 MYH7B MYLK MYLK3 MYLK4 MYO10 MYO16 MYO1B MYO1H MYO3B MYO5B MYT1L MZT1 NAA11 NAA15 NAALADL2 NAB1 NADK2 NADSYN1 NALCN NANP NAV2 NBAS NBEA NCAM1 NCKAP1 NCKAP5 NCOA3 NCS1 NDC1 NDST3 NDUFA12 NDUFAF6 NDUFS4 NDUFS6 NDUFV2 NDUFV3 NEB NEBL NEDD4 NEGR1 NEK11 NELL1 NELL2 NEMF NEO1 NETO1 NF1 NF2 NFATC3 NFE2L2 NFE2L3 NFIA NHLRC2 NIFK NIPAL1 NIPAL3 NIT2 NKAIN2 NKAIN3 NKX2-3 NLGN1 NLK NME9 NMT1 NOC3L NOD2 NODAL NOL4 NOS1AP NOVA1 NOX3 NOX5 NPAS2 NPAS3 NPAT NPBWR1 NPEPPS NPFFR1 NPHP4 NPLOC4 NR3C2 NRCAM NRG1 NRG3 NRIP1 NRN1 NRXN1 NRXN3 NSA2 NSD3 NSUN3 NTM NTN4 NTNG1 NTRK3 NUB1 NUBPL NUCLEOLIN NUDCD1 NUDT7 NUFIP1 NUMA1 NUMB NUP188 NWD2 NXN NXPE4 NXPH1 NXPH2 OCA2 OLFM3 OLFM4 OPCML OPN4 OPN5 OPRM1 OR2L2 OR51B5 OR6J1 ORC5 OSBP2 OSBPL10 OSBPL1A OSBPL9 OSR1 OSTF1 OSTM1 OTOR PACRG PACS1 PAFAH1B1 PAK5 PALLD PANK1 PAPPA PAPSS1 PARD3 PARD3B PARM1 PARP8 PARVA PARVG PATJ PATL1 PAX3 PAXIP1 PBX1 PCCA PCDH18 PCDH7 PCDH8 PCDH9 PCED1B PCGF5 PCNX1 PCNX2 PCSK2 PCSK5 PCSK6 PCTP PDE11A PDE12 PDE1C PDE4B PDE4D PDE5A PDE6C PDE7B PDE8A PDGFC PDK3 PDLIM3 PDLIM5 PDS5A PDZD2 PDZD9 PDZRN3 PDZRN4 PELI2 PEPD PERP PEX5L PEX7 PFKP PGBD5 PGCKA1 PGM1 PHACTR1 PHACTR3 PHC2 PHEX PHF14 PHF2 PHF20L1 PHF21A PI3 PI4KA PIANP PIBF1 PID1 PIEZO2 PIGN PIGU PIGV PIK3AP1 PIK3C3 PIK3CB PIK3R1 PIP5K1B PISD PKD1L1 PKP4 PLAAT1 PLCB1 PLCB4 PLCE1 PLCH1 PLCL2 PLD1 PLD5 PLEKHA5 PLEKHA7 PLEKHF1 PLEKHG1 PLEKHG4B PLOD2 PLPP3 PLSCR4 PLSCR5 PLXDC2 PLXNC1 PMAIP1 PMEPA1 PNLIPRP1 PNPLA7 POC5 POFUT2 POLR2H POR POTEA POU2AF1 POU2AF2 POU2F1 POU5F1B PPA2 PPARA PPARGC1A PPFIA1 PPFIBP1 PPM1H PPM1K PPP1R12A PPP1R13B PPP1R14C PPP1R36 PPP1R3A PPP1R9A PPP2R2A PPP3CA PRDM10 PRDM11 PRDM16 PRDM8 PRELID2 PRELID3B PREX1 PRICKLE2 PRKACB PRKCA PRKCH PRKCQ PRKG1 PRKN PRLR PROM1 PROS1 PRPF40A PRR20A PRRT1B PRRX2 PRTFDC1 PRTG PRUNE1 PRXL2C PSAP PSAT1 PSD3 PSMD12 PSMD13 PTCD2 PTCHD4 PTER PTGER3 PTH2R PTPN2 PTPN4 PTPRA PTPRD PTPRJ PTPRK PTPRM PTPRR PTPRS PTPRT PTPRZ1 PTTG1IP PURG PXDN PXDNL QDPR QSOX1 RAB20 RAB27A RAB27B RAB32 RAB33B RAB3C RAB6B RABEP1 RABGAP1L RAD51AP1 RAD51B RAI2 RALBP1 RALGAPA1 RALGAPA2 RALGPS1 RALGPS2 RALYL RAMP3 RANBP17 RAPGEF2 RAPH1 RARB RASEF RASGEF1A RASGEF1B RBBP8 RBFOX1 RBKS RBM6 RBP5 RBPJ RCAN1 RCAN2 RCBTB1 REEP5 RELL1 RELN RFC3 RFLNA RFT1 RFX2 RGL1 RGMB RGPD3 RGS17 RGS9 RHOBTB1 RHOT1 RHOU RICTOR RIDA RILPL1 RIMS2 RIPOR3 RIT1 RNASEH2B RNASEL RND1 RND3 RNF121 RNF13 RNF144A RNF187 RNMT ROBO1 ROBO2 ROPN1 RORA RPAP3 RPF2 RPL28 RPL39L RPRD2 RPS29 RPS6KA2 RRM2 RSF1 RSPH3 RSPRY1 RSU1 RTCA RTF2 RTN4RL1 RUFY1 RUNX1 RUNX2 RXRG RYR2 RYR3 S1PR3 SALL4 SAMD12 SAMD3 SAMD8 SAMD9 SAMHD1 SAV1 SBNO1 SBSPON SC5D SCAPER SCARB1 SCARB2 SCFD2 SCG2 SCHIP1 SCN11A SCN1A SCUBE2 SCYL3 SDC2 SDK1 SDR42E1 SEC11A SEC24A SEC24D SELENOK SEM1 SEMA3D SEMA5A SEMA6D SENP6 SENP7 SERAC1 SERGEF SERINC5 SERTAD4 SEZ6L SFMBT1 SFRP2 SFRP4 SFXN5 SGCD SGCG SGCZ SGIP1 SGMS2 SGPL1 SH2B3 SH3BP5L SH3GL2 SH3GL3 SH3PXD2A SH3RF1 SH3TC2 SHC3 SHC4 SHISA9 SHISAL2B SHLD1 SHROOM3 SIAH3 SIGLEC5 SIK2 SIK3 SIPA1L1 SIPA1L2 SLAIN2 SLAMF1 SLC10A2 SLC10A7 SLC12A5 SLC13A1 SLC13A3 SLC14A2 SLC15A4 SLC16A7 SLC17A4 SLC17A5 SLC17A8 SLC1A3 SLC20A2 SLC22A10 SLC22A23 SLC24A2 SLC25A26 SLC25A36 SLC26A3 SLC26A4 SLC28A3 SLC2A10 SLC30A1 SLC30A10 SLC30A8 SLC30A9 SLC35A1 SLC35F1 SLC35F3 SLC35F4 SLC35F5 SLC36A4 SLC37A1 SLC38A2 SLC38A8 SLC39A11 SLC39A12 SLC39A6 SLC44A1 SLC44A5 SLC4A4 SLC4A7 SLC5A1 SLC60A1 SLC7A1 SLC7A2 SLC9A1 SLC9A4 SLC9A8 SLC9B2 SLCO1A2 SLCO1B3-SLCO1B7 SLCO2A1 SLF2 SLFN12L SLIT2 SLIT3 SLITRK2 SLMAP SLPI SMAD1 SMAD2 SMIM17 SMOC1 SNCA SND1 SNRNP40 SNRPB SNTB2 SNTG1 SNTG2 SNX10 SNX19 SNX29 SORBS2 SOX5 SOX6 SP100 SPAG9 SPANXN4 SPATA13 SPATA31A6 SPATA31F3 SPATA7 SPATS2L SPCS2 SPCS3 SPEF2 SPHKAP SPIRE1 SPMIP2 SPOCK1 SPON1 SPPL3 SPRR2F SPTAN1 SPTB SPTLC1 SPTLC2 SPTLC3 SQOR SRGAP1 SRGAP3 SRP9 SRPK2 SRRM1 SSH2 SSR1 SSR3 SST ST3GAL1 ST3GAL5 ST6GAL2 ST6GALNAC3 ST6GALNAC5 ST8SIA1 ST8SIA4 STAC STARD13 STAT5B STATH STAU1 STC1 STK32B STK33 STMN2 STN1 STON1-GTF2A1L STPG2 STRN3 STS STX11 STX2 STX8 STXBP1 STXBP5 STXBP5L STXBP6 SUCLG1 SULF1 SUMF1 SUN2 SV2C SVIL SVOPL SWAP70 SYBU SYN2 SYN3 SYNDIG1 SYNE1 SYNE2 SYNPO2 SYNPR SYT16 SYT17 SYT3 SYT4 SYTL2 SYTL3 TAB2 TACR1 TAF1B TAF3 TAF4 TAFA4 TANC1 TANC2 TARBP1 TAS1R2 TASOR TASP1 TBATA TBC1D19 TBC1D22A TBC1D2B TBC1D5 TBC1D9 TBCA TBCK TBX4 TCF12 TCF20 TCF4 TCF7L2 TCFL5 TCHH TCP10L TDRD12 TDRD3 TDRP TEAD3 TEC TENM1 TENM3 TENM4 TENT4A TENT5A TERF1 TEX10 TEX15 TEX36 TFAP2B TG TGFA TGFBR1 TGFBR3 TGFBRAP1 TGM4 THAP4 THOC2 THOC7 THRB THSD4 THSD7A THSD7B TIAM1 TIAM2 TICRR TIMM17A TINAG TJAP1 TJP2 TLE1 TLK1 TLL1 TM2D3 TM9SF2 TM9SF4 TMC5 TMCC1 TMCO4 TMED10 TMEM108 TMEM117 TMEM131 TMEM132C TMEM132D TMEM150C TMEM178B TMEM182 TMEM225B TMEM229B TMEM233 TMEM26 TMEM260 TMEM35A TMEM37 TMEM38A TMEM63A TMEM89 TMPRSS3 TMPRSS7 TMPRSS9 TMTC1 TNFRSF11A TNFRSF21 TNFSF15 TNNI3K TNR TNRC6B TOGARAM1 TOM1L1 TOP3A TOP6BL TOX TOX2 TPD52 TPD52L2 TPPP TPRG1 TPST2 TRABD2A TRAK1 TRAM2 TRAPPC9 TRH TRIM14 TRIM2 TRIM36 TRIM37 TRIM68 TRIM71 TRIO TRMT61B TRMT9B TRPA1 TRPC1 TRPC5 TRPC6 TRPC7 TRPM3 TRPM6 TRPM8 TRPS1 TRPV4 TRRAP TSC22D2 TSGA10 TSHZ2 TSHZ3 TSPAN5 TTC23 TTC27 TTC28 TTC29 TTC39A TTC39C TTC7B TTLL5 TTR TUB TUBA1C TULP4 TUSC3 TXN TXNDC12 TXNDC15 TXNDC2 TXNL1 TYW1 UBAC2 UBE2D1 UBE2D2 UBE2E2 UBE2E3 UBE2G1 UBE2O UBR2 UBXN4 UCHL1 UGCG UHMK1 UNC5D UPK2 UQCR10 URB1 USH2A USP15 USP28 USP3 USP32 USP48 UST UTP20 UTP4 UVRAG VAV3 VEGFC VIPR2 VPS26A VPS41 VPS50 VPS72 VRK1 VSTM2L VSTM4 VTA1 VWA2 VWA3A VWA3B VWA8 WBP2NL WDFY1 WDPCP WDR17 WDR24 WDR33 WDR86 WFDC1 WFDC8 WNT2 WWOX WWP1 WWP2 XCR1 XKR4 XKR6 XPO5 XPR1 XRCC4 YAF2 YEATS4 YIPF5 YTHDF1 ZBBX ZBTB1 ZBTB10 ZBTB20 ZBTB40 ZBTB41 ZBTB8A ZC3H12C ZC3H15 ZC3H7A ZC3H8 ZCWPW2 ZDHHC11 ZDHHC2 ZEB2 ZFAND6 ZFAT ZFHX3 ZFP62 ZFPM2 ZFYVE28 ZFYVE9 ZGRF1 ZMAT3 ZMAT4 ZMYM4 ZNF14 ZNF185 ZNF202 ZNF208 ZNF236 ZNF254 ZNF284 ZNF384 ZNF385B ZNF385C ZNF407 ZNF471 ZNF483 ZNF516 ZNF519 ZNF521 ZNF559-ZNF177 ZNF578 ZNF579 ZNF589 ZNF609 ZNF618 ZNF648 ZNF675 ZNF680 ZNF704 ZNF710 ZNF717 ZNF782 ZNF804A ZNF827 ZNF83 ZNG1E ZSWIM6 ZYG11B
Column: 41598_2021_3983_MOESM2_ESM.xlsx-MFZ_Selected_Min3Reps_SpecificD-Unnamed_43
Caption: is shown in Table 5 and the resulting datasets are available as Supplementary Tables **S1**  Supplementary Table S1

Paper: PMC8741825 (part 2 of 3)
